Gene lists read by software from the paper's tables and supplementary files (Rummagene). Names were converted to human gene symbols, whatever the organism studied; row order is not kept.

Genes (9): AIRE ATRX ING1 KMT2A NSD1 PHF1 PHF23 PHF6 RAG2
Column: v1.xml-Table_1-Protein

Paper: PMC2656448
